Source: Rummagene, which extracts columns of genes from supplementary tables. Genes are given as human symbols even where the study used another organism, and not in the table's order.

Genes (8): FN1 GAPDH KDR PDPK1 PIK3CA PTK2 RAC1 RPS6KB1
Column: main.nxml--Gene
Caption: -5.0 kcal mol−1, indicating that the ligand molecule binds well to the receptor protein (**Table 5**)  Basic information of docking of Dex and Tet with the screened targetsPIK3CAPDPK1(PDK1)RAC1PTK2KDRRPS6KB1

Genes (7): HSP90AA1 PDPK1 PIK3CA PRKCA RAC1 RPS6KB1 SRC
Column: main.nxml--Gene_name

Genes (7): CHRM1 JAK2 KDR PRKCB PRKCD PTK2 TBXA2R
Column: main.nxml--Gene_name_1

Genes (5): KDR PIK3CA PTK2 RAC1 RPS6KB1
Column: main.nxml--Targets

Genes (143): ABCB1 ABCG2 ACHE ADRA1A ADRA1B ADRA1D ADRA2A ADRA2B ADRA2C ADRB1 ADRB2 ADRB3 AHR ALK AMH ANPEP APOBEC3A AVPR1B AXL BAD BCHE BCL2A1 BIRC2 BIRC3 BRAF CA6 CASP9 CCKBR CCNA1 CCNA2 CCNE1 CDK1 CDK2 CDK9 CHEK1 CHRM1 CHRM4 CHRNA2 CHRNA3 CHRNA4 CHRNB2 CHRNB4 CLK1 CSF1R CYP19A1 CYP2C19 DPP4 DRD1 DRD2 DRD3 DRD4 DRD5 DYRK1A DYRK1B EBP EHMT2 F3 FLT3 FLT4 GNRHR HRH1 HRH4 HSP90AA1 HTR1A HTR1B HTR1E HTR1F HTR2A HTR2C HTR3A HTR4 HTR5A HTR6 HTR7 IGF1R INSR JAK1 JAK2 KCNH2 KCNN1 KCNN2 KCNN3 KDR KHK LCK LNPEP MAPK14 MET METAP1 MIF MMP1 MMP3 MTOR NPM1 NR2F2 NR3C2 OPRD1 OPRM1 OXTR PDE10A PDE1A PDE3A PDE5A PDK1 PDPK1 PIK3CA PIM1 PIM2 PIM3 PRKCA PRKCB PRKCD PRKCG PRKCQ PRSS1 PTGER1 PTGS1 PTK2 RAC1 RBBP9 RIPK2 RIPK3 ROCK2 RORA RPS6KB1 S1PR2 SIGMAR1 SLC10A2 SLC47A1 SLC6A3 SLC6A4 SLTM SRC TBXA2R TERT TGFBR1 TLR9 TUBA1A TUBB2B TYK2 UTS2R WDR5 XIAP
Column: mmc1.xlsx-Sheet1-Tet_pharmacological_targets
Caption: Supplementary Excel Table 1 .xlsx

Genes (84): ABCB1 ABCG2 ACHE ADRB1 ADRB2 ADRB3 AHR ALK AMH ANPEP AXL BAD BCHE BIRC3 BRAF CASP9 CCNA2 CDK1 CDK2 CHRM1 CSF1R CYP19A1 CYP2C19 DPP4 DRD1 DRD2 DRD4 EHMT2 F3 FLT3 FLT4 HRH1 HSP90AA1 HTR1A HTR1B HTR2A HTR3A HTR4 IGF1R INSR JAK1 JAK2 KCNH2 KDR MAPK14 MET MIF MMP1 MMP3 MTOR NPM1 NR3C2 PDE3A PDE5A PDPK1 PIK3CA PIM1 PRKCA PRKCB PRKCD PRSS1 PTGER1 PTGS1 PTK2 RAC1 RIPK3 ROCK2 RORA RPS6KB1 S1PR2 SIGMAR1 SLC10A2 SLC6A3 SLC6A4 SLTM SRC TBXA2R TERT TGFBR1 TLR9 TUBA1A TUBB2B TYK2 XIAP
Column: mmc1.xlsx-Sheet1-PF-Tet_intersection_targets
Caption: Supplementary Excel Table 1 .xlsx

Paper: PMC9421403
